Paper: PMC12462960
Gene lists read by software from the paper's tables and supplementary files (Rummagene). Names were converted to human gene symbols, whatever the organism studied; row order is not kept.

Column: ADVS-12-e06150-s001.docx-3-Primer_Name
Genes (10): STEAP3 FOS WNT2 FBXO2 GAPDH FGFR3 DIO2 BIRC3 HES1 KLF10
